Paper: PMC9397667
Gene lists read by software from the paper's tables and supplementary files (Rummagene). Names were converted to human gene symbols, whatever the organism studied; row order is not kept.

Column: fresc-03-789333.nxml--Unnamed_7
Caption: and 60 years of age; and were at least 3 months post SCI (see **Table 1**)  Demographics and stimulus parametersLOIC5C4C8C7C6C5-6T9T4C3T5
Genes (6): C7 CD4 C6 C3 C4A C5
